Paper: PMC3465532 (part 4 of 7)
Gene lists read by software from the paper's tables and supplementary files (Rummagene). Names were converted to human gene symbols, whatever the organism studied; row order is not kept.

Column: NIHMS393293-supplement-3.xls-LumB_amplifications-2q37_1; NIHMS393293-supplement-3.xls-LumB_deletions-2q37_1
Genes (143): ACKR3 ACSL3 AGAP1 AGFG1 AGXT ALPG ALPI ALPP ANKMY1 ANO7 AP1S3 AQP12A AQP12B ARL4C ARMC9 ASB1 ASB18 ATG16L1 ATG4B B3GNT7 BOK C2orf72 CAB39 CAPN10 CCL20 CHRND CHRNG COL4A3 COL4A4 COL6A3 COPS7B COPS8 COPS9 CUL3 D2HGDH DAW1 DGKD DIS3L2 DNER DOCK10 DRC11 DTYMK DUSP28 ECEL1 EFHD1 EIF4E2 ESPNL FAM124B FARP2 FARSB FBXO36 GAL3ST2 GBX2 GIGYF2 GPC1 GPR35 GPR55 HDAC4 HDLBP HES6 HJURP HTR2B IFT54 ILKAP ING5 INPP5D IRS1 ITM2C KCNE4 KCNJ13 KIF1A KLHL30 LRRFIP1 MAB21L4 MFF MLPH MOGAT1 MRPL44 MTERF4 NDUFA10 NEU2 NEU4 NGEF NMUR1 NPPC NUCLEOLIN NYAP2 OR6B2 OR6B3 OTOS PASK PDCD1 PDE6D PER2 PID1 PPP1R7 PRLH PRR21 PSMD1 PTMA RAB17 RAMP1 RBM44 RHBDD1 RNPEPL1 RTP5 SAG SCG2 SCLY SERPINE2 SGPP2 SH3BP4 SLC16A14 SLC19A3 SNED1 SNORC SP100 SP110 SP140 SP140L SPATA3 SPHKAP SPP2 STK25 TEX44 THAP4 TIGD1 TM4SF20 TRIP12 TRPM8 TWIST2 UBE2F UGT1A1 UGT1A10 UGT1A3 UGT1A4 UGT1A5 UGT1A6 UGT1A7 UGT1A8 UGT1A9 USP40 WDFY1

Column: NIHMS393293-supplement-3.xls-LumB_amplifications-16q23_1; NIHMS393293-supplement-3.xls-LumB_deletions-16q23_1
Genes (97): ACSF3 ADAD2 ANKRD11 APRT ATMIN ATP2C2 BANP BCO1 C16orf46 CA5A CBFA2T3 CDH13 CDH15 CDK10 CDT1 CDYL2 CENPN CHMP1A CIBAR2 CLEC3A CLMB CMC2 CMIP COTL1 COX4I1 CPNE7 CRISPLD2 CTU2 CYBA DBNDD1 DEF8 DNAAF1 DPEP1 DRC4 DYNLRB2 EMC8 FANCA FBXO31 FOXC2 FOXF1 FOXL1 GALNS GAN GCSH GINS2 GSE1 HSBP1 HSD17B2 HSDL1 IL17C IRF8 JPH3 KCNG4 KIAA0513 KLHDC4 KLHL36 MAF MAP1LC3B MBTPS1 MC1R MEAK7 MLYCD MPHOSPH6 MTHFSD MVD NECAB2 OSGIN1 PABPN1L PIEZO1 PKD1L2 PLCG2 PRDM7 RNF166 RPL13 SDR42E1 SLC38A8 SLC7A5 SNAI3 SPATA2L SPATA33 SPG7 SPIRE2 TAF1C TCF25 TRAPPC2L TUBB3 USP10 VPS9D1 WFDC1 WWOX ZC3H18 ZCCHC14 ZDHHC7 ZFPM1 ZNF276 ZNF469 ZNF778

Column: NIHMS393293-supplement-3.xls-LumB_amplifications-22q11_1; NIHMS393293-supplement-3.xls-LumB_deletions-22q11_1
Genes (9): ADA2 CCT8L2 GAB4 HDHD5 IL17RA OR11H1 POTEH TMEM121B XKR3

Column: NIHMS393293-supplement-3.xls-LumB_amplifications-17p13_3; NIHMS393293-supplement-3.xls-LumB_deletions-17p13_3
Genes (21): ABR CRK DOC2B GEMIN4 GLOD4 INPP5K LIAT1 MRM3 MYO1C NXN PITPNA RFLNB RILP RPH3AL SCARF1 SLC43A2 TIMM22 TLCD3A TRARG1 VPS53 YWHAE

Column: NIHMS393293-supplement-3.xls-LumB_amplifications-6q21; NIHMS393293-supplement-3.xls-LumB_deletions-6q21
Genes (114): AFG1L AK9 AKIRIN2 AMD1 ANKRD6 ARMC2 ASCC3 ATG5 BACH2 BEND3 C6orf163 CALHM6 CASP8AP2 CCN6 CCNC CD164 CDC40 CDK19 CEP162 CEP57L1 CFAP206 CGA CNR1 COL10A1 COQ3 DDO DSE EPHA7 FAM229B FAXC FBXL4 FHL5 FIG4 FOXO3 FRK FUT9 FYN GABRR1 GABRR2 GJA10 GJB7 GPR6 GPR63 GRIK2 GTF3C6 HACE1 HDAC2 HS3ST5 HTR1E KLHL32 LAMA4 LIN28B LYRM2 MANEA MAP3K7 MARCKS MCHR2 MDN1 METTL24 MICAL1 MMS22L MTRES1 NDUFAF4 NR2E1 NT5DC1 NT5E ORC3 OSTM1 PDSS2 PM20D2 PNISR PNRC1 POPDC1 POPDC3 POU3F2 PPIL6 PRDM1 PRDM13 PREP QRSL1 RARS2 REV3L RFPL4B RNGTT RPF2 RRAGD RTN4IP1 SCML4 SEC63 SESN1 SIM1 SLC16A10 SLC22A16 SLC35A1 SLC60A2 SMIM8 SMPD2 SNX14 SNX3 SOBP SPACA1 SRSF12 SYNCRIP TBX18 TRAF3IP2 TSPYL1 TSPYL4 TUBE1 UBE2J1 UFL1 USP45 WASF1 ZBTB24 ZNF292

Column: NIHMS393293-supplement-3.xls-LumB_amplifications-17q21_31; NIHMS393293-supplement-3.xls-LumB_deletions-17q21_31
Genes (192): AARSD1 ACBD4 ACLY ADAM11 AOC2 AOC3 ARHGAP27 ARL17B ARL4D ASB16 ATP6V0A1 ATXN7L3 BECN1 BRCA1 C1QL1 CAVIN1 CCDC43 CCR10 CCR7 CD300LG CDC27 CFAP97D1 CNP CNTD1 CNTNAP1 COA3 COASY CRHR1 DBF4B DCAKD DHX58 DHX8 DNAAF19 DNAJC7 DUSP3 EFCAB13 EFTUD2 EIF1 ETV4 EZH1 FAM171A2 FKBP10 FMNL1 FZD2 G6PC1 G6PC3 GAST GFAP GHDC GJC1 GJD3 GOSR2 GPATCH8 GRN HAP1 HCRT HDAC5 HEXIM1 HEXIM2 HIGD1B HROB HSD17B1 HSPB9 IFI35 IGFBP4 ITGA2B ITGB3 JUP KANSL1 KAT2A KCNH4 KIF18B KLHL10 KLHL11 KPNB1 KRT10 KRT12 KRT13 KRT14 KRT15 KRT16 KRT17 KRT19 KRT20 KRT222 KRT23 KRT24 KRT25 KRT26 KRT27 KRT28 KRT31 KRT32 KRT33A KRT33B KRT34 KRT35 KRT36 KRT37 KRT38 KRT39 KRT40 KRT9 KRTAP1-1 KRTAP1-3 KRTAP1-5 KRTAP17-1 KRTAP2-1 KRTAP2-2 KRTAP2-4 KRTAP3-1 KRTAP3-2 KRTAP3-3 KRTAP4-1 KRTAP4-11 KRTAP4-12 KRTAP4-2 KRTAP4-3 KRTAP4-4 KRTAP4-5 KRTAP4-7 KRTAP4-8 KRTAP4-9 KRTAP9-2 KRTAP9-4 KRTAP9-8 KRTAP9-9 LRRC37A LRRC37A2 LRRC46 LSM12 MAP3K14 MAPT MEIOC MEOX1 MLX MPP2 MPP3 MRPL10 MYL4 NAGLU NAGS NBR1 NKIRAS2 NMT1 NPEPPS NSF NT5C3B ODAD4 OSBPL7 P3H4 PLCD3 PLEKHH3 PLEKHM1 PPY PSMC3IP PSME3 PYY RAB5C RAMP2 RETREG3 RND2 RPL27 RPRML RUNDC1 RUNDC3A SCRN2 SLC25A39 SLC4A1 SMARCE1 SOST SPATA32 SPPL2C STAT3 STAT5A STAT5B STH TBKBP1 TBX21 TMEM101 TMEM106A TMUB2 TNS4 TOP2A TUBG1 TUBG2 UBTF VAT1 VPS25 WNK4 WNT3 WNT9B

Column: NIHMS393293-supplement-3.xls-LumB_amplifications-10q26_11; NIHMS393293-supplement-3.xls-LumB_deletions-10q26_11
Genes (165): ABLIM1 ABRAXAS2 ACADSB ACSL5 ADAM12 ADAM8 ADD3 ADGRA1 ADRA2A ADRB1 AFAP1L2 ARMS2 ATE1 ATP5MK ATRNL1 BAG3 BBIP1 BCCIP BNIP3 BTBD16 BUB3 C10orf120 C10orf88 C10orf90 CACUL1 CALHM1 CALHM2 CALHM3 CALY CASP7 CCDC172 CCDC186 CFAP43 CFAP46 CFAP58 CHST15 CLRN3 CNNM2 COL17A1 CPXM2 CTBP2 CUZD1 CYP2E1 DCLRE1A DENND10 DHX32 DMBT1 DOCK1 DPYSL4 DUSP5 EBF3 ECHS1 EDRF1 EEF1AKMT2 EIF3A EMX2 FAM204A FAM24A FAM24B FAM53B FANK1 FGFR2 FHIP2A FOXI2 FRG2B FUOM GFRA1 GLRX3 GPAM GPR26 GRK5 GSTO1 GSTO2 HABP2 HMX2 HMX3 HSPA12A HTRA1 IKZF5 INA INPP5A INPP5F INSYN2A ITPRIP JAKMIP3 KCNK18 KNDC1 LHPP LRRC27 MCMBP MGMT MKI67 MMP21 MTG1 MXI1 NANOS1 NEURL1 NHLRC2 NKX1-2 NKX6-2 NPS NRAP NSMCE4A NT5C2 OAT PAOX PCGF6 PDCD11 PDCD4 PDZD8 PLEKHA1 PLEKHS1 PLPP4 PNLIP PNLIPRP1 PNLIPRP2 PNLIPRP3 PPP2R2D PRAP1 PRDX3 PRLHR PSTK PTPRE PWWP2B RAB11FIP2 RBM20 RGS10 SEC23IP SFR1 SFXN4 SH3PXD2A SHOC2 SHTN1 SLC18A2 SLK SMC3 SMNDC1 SORCS1 SORCS3 SPMIP5 SPRN STK32C STN1 SYCE1 TACC2 TAF5 TCERG1L TCF7L2 TDRD1 TECTB TEX36 TIAL1 TRUB1 TUBGCP2 UROS UTF1 VAX1 VENTX VTI1A VWA2 WDR11 XPNPEP1 ZDHHC6 ZNF511 ZRANB1

Column: NIHMS393293-supplement-3.xls-LumB_amplifications-11q25; NIHMS393293-supplement-3.xls-LumB_deletions-11q25
Genes (215): ABCG4 ACAD8 ACRV1 ADAMTS15 ADAMTS8 ALG9 ANKK1 APLP2 APOA1 APOA4 APOA5 APOC3 ARCN1 ARHGAP20 ARHGAP32 ARHGEF12 ATP5MG B3GAT1 BACE1 BARX2 BCL9L BCO2 BLID BSX BTG4 BUD13 C11orf52 C11orf71 C2CD2L CADM1 CBL CCDC15 CD3D CD3E CD3G CDON CENATAC CEP164 CFAP68 CHEK1 CLDN25 CLMP CRTAM CRYAB CXCR5 DCPS DDX25 DDX6 DIXDC1 DLAT DPAGT1 DRC12 DRD2 DSCAML1 EI24 ESAM ETS1 FDXACB1 FEZ1 FLI1 FOXR1 FOXRED1 FXYD2 FXYD6 FYRD1 GLB1L2 GLB1L3 GRAMD1B GRIK4 H2AX HEPACAM HEPN1 HINFP HMBS HOATZ HSPA8 HSPB2 HTR3A HTR3B HYLS1 HYOU1 IFT46 IGSF9B IL10RA IL18 JAM3 JAML JHY KCNJ1 KCNJ5 KIRREL3 KMT2A LAYN MCAM MFRP MPZL2 MPZL3 MSANTD2 NCAM1 NCAPD3 NECTIN1 NFRKB NHERF4 NKAPD1 NLRX1 NNMT NRGN NTM NXPE1 NXPE2 NXPE4 OAF OPCML OR10G4 OR10G7 OR10G8 OR10G9 OR10S1 OR4D5 OR6M1 OR6T1 OR6X1 OR8A1 OR8B12 OR8B2 OR8B3 OR8B4 OR8B8 OR8D1 OR8D2 OR8D4 OR8G5 PAFAH1B2 PANX3 PATE1 PATE2 PATE3 PATE4 PCSK7 PHLDB1 PIH1D2 PKNOX2 PLET1 POU2AF1 POU2AF2 POU2AF3 POU2F3 PPP2R1B PRDM10 PTS PUS3 RBM7 REXO2 RNF214 RNF26 ROBO3 ROBO4 RPS25 RPUSD4 SC5D SCN2B SCN3B SCN4B SDHD SIAE SIDT2 SIK2 SIK3 SIRAL1 SLC37A2 SLC37A4 SNX19 SORL1 SPA17 SPATA19 SRPRA ST14 ST3GAL4 STT3A TAGLN TBCEL TECTA TEX12 THY1 THYN1 TIMM8B TIRAP TLCD5 TMEM218 TMEM225 TMEM25 TMEM45B TMPRSS13 TMPRSS4 TMPRSS5 TP53AIP1 TRAPPC4 TREH TRIM29 TTC12 TTC36 UBASH3B UBE4A UPK2 USP2 USP28 VPS11 VPS26B VSIG2 VWA5A ZBTB16 ZBTB44 ZNF202 ZPR1 ZW10

Column: NIHMS393293-supplement-3.xls-LumB_amplifications-11p11_12; NIHMS393293-supplement-3.xls-LumB_deletions-11p11_12
Genes (89): APLNR BTBD18 CLP1 CNOT12 CNTF CTNND1 GLYAT LPXN LRRC55 MED19 OR10AG1 OR10Q1 OR10W1 OR1S1 OR1S2 OR4A15 OR4A16 OR4A5 OR4C11 OR4C12 OR4C15 OR4C16 OR4C46 OR4C6 OR4P4 OR4S2 OR5AK2 OR5AP2 OR5AR1 OR5AS1 OR5B12 OR5B17 OR5B2 OR5B21 OR5B3 OR5D13 OR5D14 OR5D16 OR5D18 OR5F1 OR5I1 OR5J2 OR5L1 OR5L2 OR5M1 OR5M10 OR5M11 OR5M3 OR5M8 OR5M9 OR5T1 OR5T2 OR5T3 OR5W2 OR6Q1 OR8H1 OR8H2 OR8H3 OR8I2 OR8J1 OR8J3 OR8K1 OR8K3 OR8K5 OR8U1 OR8U3 OR9G4 OR9G9 OR9I1 OR9Q1 OR9Q2 P2RX3 PRG2 PRG3 RTN4RL2 SELENOH SERPING1 SLC43A1 SLC43A3 SMTNL1 SSRP1 TIMM10 TMX2 TRIM48 TRIM51 UBE2L6 YPEL4 ZDHHC5 ZFP91

Column: NIHMS393293-supplement-3.xls-LumB_amplifications-2q22_3; NIHMS393293-supplement-3.xls-LumB_deletions-2q22_3
Genes (174): ACMSD ACOXL ACTR3 ACVR1 ACVR1C ACVR2A AMER3 AMMECR1L ANAPC1 ANKRD30BL ARHGAP15 ARHGEF4 ARL5A ARL6IP6 BAZ2B BCL2L11 BIN1 BUB1 C1QL2 C2orf76 CACNB4 CCDC148 CCDC74A CCDC74B CCDC93 CCNT2 CD302 CFAP221 CHCHD5 CKAP2L CLASP1 CNTNAP5 CXCR4 CYP27C1 CYTIP DAPL1 DARS1 DBI DDX18 DPP10 DPP4 EN1 EPB41L5 EPC2 ERCC3 ERMN FAM168B FAP FBLN7 FMNL2 FOXD4L1 GALNT13 GALNT5 GCA GCG GLI2 GPD2 GPR148 GPR17 GPR39 GYPC HNMT HS6ST1 IFIH1 IL1A IL1B IL1RN IL36A IL36B IL36G IL36RN IL37 IL38 IMP4 INHBB INSIG2 ITGB6 IWS1 KCNH7 KCNJ3 KIF5C KYNU LCT LIMS2 LRP1B LY75 LYPD1 LYPD6 LYPD6B MALL MAP3K19 MAP3K2 MARCO MBD5 MCM6 MERTK MGAT5 MMADHC MTLN MYO7B MZT2A MZT2B NCKAP5 NEB NIFK NMI NPHP1 NR4A2 NXPH2 ORC4 PAX8 PKP4 PLA2R1 PLEKHB2 POLR1B POLR2D POTEE POTEF PROC PRPF40A PSD4 PSMD14 PTPN18 PTPN4 QTMAN R3HDM1 RAB3GAP1 RAB6C RABL2A RALB RBM43 RBMS1 RGPD8 RIF1 RND3 RPRM SAP130 SCTR SFT2D3 SH3RF3 SLC20A1 SLC35F5 SLC4A10 SMPD4 SOWAHC SPOPL STAM2 STEAP3 TANC1 TANK TBR1 TFCP2L1 THSD7B TMEM163 TMEM177 TMEM185B TMEM37 TMEM87B TNFAIP6 TSN TTL TUBA3D TUBA3E UBXN4 UGGT1 UPP2 VMA22 WDR33 WDSUB1 ZC3H6 ZC3H8 ZEB2 ZNG1B ZRANB3

Column: NIHMS393293-supplement-3.xls-LumB_amplifications-6q13; NIHMS393293-supplement-3.xls-LumB_deletions-6q13
Genes (47): ADGRB3 B3GAT2 BCKDHB CD109 CDC50A CGAS COL12A1 COL19A1 COL9A1 COX7A2 DDX43 DPPA5 EEF1A1 ELOVL4 EYS FAM135A FILIP1 HMGN3 HTR1B IBTK IMPG1 IRAK1BP1 KCNQ5 KHDC1 KHDC1L KHDC3L KHDRBS2 LCA5 LGSN LMBRD1 MTO1 MYO6 OGFRL1 OOEP PHF3 PHIP PTP4A1 RIMS1 SDHAF4 SENP6 SH3BGRL2 SLC17A5 SMAP1 TENT5A TPBG TTK UBE3D

Column: NIHMS393293-supplement-3.xls-LumB_amplifications-6p25_3; NIHMS393293-supplement-3.xls-LumB_deletions-6p25_3
Genes (58): ADTRP BLOC1S5 BMP6 BPHL C6orf52 CAGE1 CDYL DSP DUSP22 ECI2 EEF1E1 ELOVL2 ERVFRD-1 EXOC2 F13A1 FAM217A FAM50B FARS2 FOXC1 FOXF2 FOXQ1 GCM2 GCNT2 GMDS HUS1B IRF4 LY86 LYRM4 MAK MYLK4 NEDD9 NQO2 NRN1 PAK1IP1 PPP1R3G PRP4K PSMG4 PXDC1 RIOK1 RIPK1 RPP40 RREB1 SERPINB1 SERPINB6 SERPINB9 SLC22A23 SLC35B3 SNRNP48 SSR1 SYCP2L TFAP2A TMEM14B TMEM14C TMEM170B TUBB2A TUBB2B TXNDC5 WRNIP1

Column: NIHMS393293-supplement-3.xls-LumB_amplifications-6q27; NIHMS393293-supplement-3.xls-LumB_deletions-6q27
Genes (77): ACAT2 AFDN AGPAT4 ARID1B C6orf118 C6orf120 CCR6 CEP43 CLDN20 CNKSR3 DACT2 DLL1 DYNLT1 DYNLT2 ERMARD ESR1 EZR FAM120B FBXO5 FNDC1 FRMD1 GPR31 GTF2H5 IGF2R IPCEF1 KIF25 LPA MAP3K4 MAS1 MPC1 MRPL18 MTRF1L MYCT1 NOX3 OPRM1 PACRG PDCD2 PDE10A PHF10 PLG PNLDC1 PRKN PRR18 PSMB1 QKI RGS17 RNASET2 RPS6KA2 RSPH3 SCAF8 SERAC1 SFT2D1 SLC22A1 SLC22A2 SLC22A3 SMOC2 SNX9 SOD2 SYNE1 SYNJ2 SYTL3 TAGAP TBP TBXT TCP1 TFB1M THBS2 TIAM2 TMEM181 TMEM242 TTLL2 TULP4 UNC93A VIP WDR27 WTAP ZDHHC14

Column: NIHMS393293-supplement-3.xls-LumB_amplifications-11p15_4; NIHMS393293-supplement-3.xls-LumB_deletions-11p15_4
Genes (20): MMP26 OR51A2 OR51A4 OR51A7 OR51D1 OR51E1 OR51E2 OR51F1 OR51F2 OR51G1 OR51G2 OR51L1 OR51S1 OR51T1 OR52I1 OR52I2 OR52J3 OR52M1 OR52R1 TRIM68

Column: NIHMS393293-supplement-3.xls-LumB_amplifications-12q24_23; NIHMS393293-supplement-3.xls-LumB_deletions-12q24_23
Genes (259): AACS ABCB9 ABTB3 ACACB ACAD10 ACADS ADGRD1 ALDH1L2 ALDH2 ALKBH2 ANAPC5 ANAPC7 ANKLE2 ANKRD13A APPL2 ARL6IP4 ARPC3 ASCL1 ASCL4 ATP2A2 ATP6V0A2 ATXN2 B3GNT4 BCL7A BICDL1 BRAP BRI3BP C12orf42 C12orf43 C12orf75 C12orf76 CABP1 CAMKK2 CCDC60 CCDC62 CCDC63 CCDC92 CDK2AP1 CFAP251 CFAP73 CHFR CHPT1 CHST11 CIT CKAP4 CLIP1 CMKLR1 COQ5 CORO1C COX6A1 CRY1 CUX2 DAO DDX51 DDX54 DDX55 DENR DHX37 DIABLO DNAH10 DRAM1 DRC10 DTX1 DYNLL1 EID3 EIF2B1 EP400 ERP29 FAM216A FAM222A FBRSL1 FBXO21 FBXW8 FICD FOXN4 FZD10 GALNT9 GATC GCN1 GIT2 GLT1D1 GLT8D2 GLTP GNPTAB GOLGA3 GPN3 GTF2H3 HCAR1 HCAR2 HCAR3 HCFC2 HECTD4 HIP1R HNF1A HPD HRK HSP90B1 HSPB8 HVCN1 IFT81 IGF1 IL31 ISCU KCTD10 KDM2B KMT5A KNTC1 KSR2 LHX5 LRRC43 MAP1LC3B2 MAPKAPK5 MED13L MLEC MLXIP MMAB MMP17 MORN3 MPHOSPH9 MSI1 MTERF2 MTRFR MVK MYBPC1 MYL2 MYO1H NAA25 NCOR2 NFYB NOC4L NOPCHAP1 NOS1 NT5DC3 NUAK1 NUP37 OAS1 OAS2 OAS3 OASL OGFOD2 ORAI1 P2RX2 P2RX4 P2RX7 PAH PARPBP PEBP1 PGAM5 PHETA1 PITPNM2 PIWIL1 PLA2G1B PLBD2 PMCH POLE POLR3B POP5 PPP1CC PPTC7 PRDM4 PRKAB1 PSMD9 PTPN11 PUS1 PWP1 PXMP2 PXN RAB35 RAD9B RAN RASAL1 RBM19 RFC5 RFLNA RFX4 RHOF RIC8B RILPL1 RILPL2 RIMBP2 RITA1 RNF10 RNF34 RNFT2 RPH3A RPL6 RPLP0 RSRC2 SART3 SBNO1 SCARB1 SDS SDSL SELPLG SETD1B SFSWAP SH2B3 SIRT4 SLC15A4 SLC41A2 SLC8B1 SNRNP35 SPIC SPPL3 SPRING1 SRRM4 SRSF9 SSH1 STAB2 STX2 SUDS3 SVOP SYCP3 TAOK3 TBX3 TBX5 TCHP TCP11L2 TCTN1 TCTN2 TDG TESC TMED2 TMEM116 TMEM119 TMEM120B TMEM132B TMEM132C TMEM132D TMEM233 TMEM263 TPCN1 TRAFD1 TRIAP1 TRPV4 TXNRD1 UBC UBE3B ULK1 UNC119B UNG UQCC6 USP30 VPS29 VPS33A VPS37B VSIG10 WASHC3 WASHC4 WSB2 WSCD2 ZCCHC8 ZNF10 ZNF140 ZNF26 ZNF268 ZNF605 ZNF664 ZNF84

Column: NIHMS393293-supplement-3.xls-LumB_amplifications-1p21_2; NIHMS393293-supplement-3.xls-LumB_deletions-1p21_2
Genes (277): ABCA4 ABCD3 ACP6 ADAM30 ADGRL2 ADGRL4 ADORA3 AGL AHCYL1 AKNAD1 ALG14 ALX3 AMIGO1 AMPD1 AMPD2 AMY2A AMY2B ANKRD34A ANKRD35 AP4B1 ARHGAP29 ATP1A1 ATP5PB ATXN7L2 BARHL2 BCAR3 BCAS2 BCL10 BCL2L15 BCL9 BOLA1 BRDT BTBD8 C1orf146 C1orf162 C1orf52 CAPZA1 CASQ2 CCDC18 CCN1 CD101 CD160 CD2 CD53 CD58 CDC14A CDC7 CELSR2 CEPT1 CFAP276 CHD1L CHI3L2 CHIA CIMAP3 CLCA1 CLCA2 CLCA4 CLCC1 CNN3 COL11A1 COL24A1 CSDE1 CSF1 CTBS CTTNBP2NL CYB561D1 DBT DCLRE1B DDAH1 DDX20 DENND2C DENND2D DIPK1A DNAI3 DNASE2B DNTTIP2 DPH5 DPYD DR1 DRAM2 EEIG2 ELAPOR1 EPHX4 EPS8L3 EVI5 EXTL2 F3 FCGR1A FMO5 FNBP1L FNDC7 FRRS1 GBP1 GBP2 GBP3 GBP4 GBP5 GBP6 GBP7 GCLM GDAP2 GFI1 GJA5 GJA8 GLMN GNAI3 GNAT2 GNG5 GPHRA GPHRB GPR61 GPR88 GPSM2 GSTM1 GSTM2 GSTM3 GSTM4 GSTM5 GTF2B H2AC20 H2AC21 H2BC21 H3C13 HAO2 HENMT1 HFM1 HIPK1 HJV HMGCS2 HS2ST1 HSD3B1 HSD3B2 IGSF3 INKA2 ITGA10 KCNA10 KCNA2 KCNA3 KCNC4 KCND3 KYAT3 LAMTOR5 LIX1L LMO4 LPAR3 LRIF1 LRIG2 LRRC39 LRRC8B LRRC8C LRRC8D MAB21L3 MAGI3 MAN1A2 MCOLN2 MCOLN3 MOV10 MTF2 MTMR11 MYBPHL NBPF10 NBPF14 NBPF15 NBPF4 NBPF6 NBPF9 NGF NHLH2 NOTCH2 NRAS NTNG1 NUDT17 ODF2L OLFM3 OLFML3 OVGP1 PALMD PDE4DIP PDZK1 PEX11B PHGDH PHTF1 PIAS3 PKN2 PLPPR4 PLPPR5 POLR3C POLR3GL PPIAL4A PPIAL4E PPIAL4G PPM1J PRKAB2 PRKACB PRMT6 PROK1 PRPF38B PSMA5 PSRC1 PTBP2 PTGFRN PTPN22 RAP1A RBM15 RBM8A RBMXL1 REG4 RHOC RNF115 RNPC3 RPAP2 RPF1 RPL5 RSBN1 RTCA RUMY2 RUMY4 RWDD3 S1PR1 SAMD13 SASS6 SEC22B SF3B4 SH3GLB1 SIKE1 SLC16A1 SLC16A4 SLC22A15 SLC25A24 SLC30A7 SLC35A3 SLC44A3 SLC6A17 SLC71A1 SNX7 SORT1 SPAG17 SPATA1 SSX2IP ST7L STRIP1 STXBP3 SV2A SYCP1 SYDE2 SYPL2 SYT6 TAF13 TAFA3 TBX15 TENT5C TGFBR3 TLCD4 TMED5 TMEM167B TRIM33 TRIM45 TRMT13 TSHB TSPAN2 TTF2 TTLL7 TXNIP UBL4B VANGL1 VAV3 VCAM1 VTCN1 WARS2 WDR3 WDR47 WDR77 WNT2B ZNF326 ZNF644 ZNF697 ZNHIT6

Column: NIHMS393293-supplement-3.xls-LumB_amplifications-4q35_1; NIHMS393293-supplement-3.xls-LumB_deletions-4q35_1
Genes (171): AADAT ABCE1 ACSL1 ADAM29 AGA ANAPC10 ANKRD37 ANXA10 ARFIP1 ARHGAP10 ASB5 ASIC5 C4orf46 C4orf51 CASP3 CBR4 CCDC110 CDKN2AIP CENPU CEP44 CFAP96 CFAP97 CLCN3 CLDN22 CLGN CPE CTSO CYP4V2 DCHS2 DCLK2 DCTD DDX60 DDX60L EDNRA ELF2 ELMOD2 ENPP6 ETFDH F11 FAM149A FAT1 FBXO8 FBXW7 FGA FGB FGG FHDC1 FHIP1A FNIP2 FRG1 FRG2 FSTL5 GAB1 GALNT7 GALNTL6 GASK1B GATB GK3 GLRA3 GLRB GPM6A GRIA2 GUCY1A1 GUCY1B1 GYPA GYPB GYPE HAND2 HELT HHIP HMGB2 HPF1 HPGD IL15 ING2 INPP4B IRF2 KLHL2 KLKB1 LRAT LRBA LRP2BP LSM6 MAB21L2 MAML3 MAP9 MFAP3L MGARP MGST2 MMAA MND1 MSMO1 MTNR1A NAA15 NAF1 NDUFC1 NEIL3 NEK1 NOAZFP NOCT NPY1R NPY2R NPY5R NR3C2 OTUD4 PABPC4L PALLD PCDH18 PDGFC PDLIM3 PLRG1 POU4F2 PPID PRIMPOL PRMT9 PRSS48 RAB33B RAPGEF2 RBM46 RNF150 RNF175 RPS3A RWDD4 RXFP1 SAP30 SCOC SCRG1 SETD7 SFRP2 SH3D19 SH3RF1 SLC10A7 SLC25A4 SLC7A11 SMAD1 SMARCA5 SNX25 SORBS2 SPATA4 SPCS3 SPMIP2 SPOCK3 STOX2 TBC1D9 TDO2 TIGD4 TKTL2 TLL1 TLR2 TLR3 TMA16 TMEM131L TMEM144 TMEM154 TMEM184C TMEM192 TRAPPC11 TRIM2 TRIM60 TRIM61 TRIML1 TRIML2 TTC29 UCP1 UFSP2 USP38 VEGFC WDR17 WWC2 ZFP42 ZNF827

Column: NIHMS393293-supplement-3.xls-LumB_amplifications-8p12; NIHMS393293-supplement-3.xls-LumB_deletions-8p12
Genes (121): ADAM28 ADAM7 ADAMDEC1 ADRA1A ASAH1 ATP6V1B2 BIN3 BMP1 BNIP3L C8orf58 CCAR2 CCDC25 CDCA2 CHMP7 CHRNA2 CLU CNOT7 CSGALNACT1 DCTN6 DMTN DOCK5 DOK2 DPYSL2 DUSP26 DUSP4 EBF2 EGR3 ELP3 ENTPD4 EPHX2 ESCO2 EXTL3 FBXO16 FGF17 FGF20 FGL1 FHIP2B FZD3 GFRA2 GNRH1 GSR GTF2E2 HMBOX1 HR INTS10 INTS9 KCNU1 KCTD9 KIF13B LEPROTL1 LGI3 LOXL2 LPL LZTS1 MAK16 MBOAT4 MICU3 MSR1 MTMR7 MTUS1 NAT1 NAT2 NEFL NEFM NKX2-6 NKX3-1 NPM2 NRG1 NUDT18 NUGGC PBK PCM1 PDGFRL PDLIM2 PEBP4 PHYHIP PIWIL2 PNMA2 PNOC POFUT3 POLR3D PPP2CB PPP2R2A PPP3CC PSD3 PTK2B PURG R3HCC1 RBPMS REEP4 RHOBTB2 RNF122 SARAF SCARA3 SCARA5 SFTPC SGCZ SH2D4A SLC18A1 SLC25A37 SLC39A14 SLC7A2 SORBS3 STC1 STMN4 TEX15 TNFRSF10A TNFRSF10B TNFRSF10C TNFRSF10D TRIM35 TTI2 TUSC3 UBXN8 UNC5D VPS37A WRN XPO7 ZDHHC2 ZNF395 ZNF703

Column: NIHMS393293-supplement-3.xls-LumB_amplifications-20p11_21; NIHMS393293-supplement-3.xls-LumB_deletions-20p11_21
Genes (58): ABHD12 ACSS1 APMAP BANF2 BFSP1 CD93 CFAP61 CRNKL1 CST1 CST11 CST2 CST3 CST4 CST5 CST7 CST8 CST9 CST9L CSTL1 DEFB115 DSTN DTD1 DZANK1 ENTPD6 FOXA2 GGTLC1 GINS1 GZF1 INSM1 KIZ MGME1 NAA20 NANP NAPB NINL NKX2-2 NKX2-4 NXT1 OVOL2 PAX1 PCSK2 POLR3F PYGB RALGAPA2 RBBP9 RIN2 RRBP1 SCP2D1 SEC23B SLC24A3 SNX5 SSTR4 SYNDIG1 THBD VSX1 XRN2 ZNF133 ZNF337

Column: NIHMS393293-supplement-3.xls-LumB_amplifications-18p11_31; NIHMS393293-supplement-3.xls-LumB_deletions-18p11_31
Genes (78): ABHD3 ADCYAP1 AFG3L2 ANKRD12 ANKRD29 ANKRD30B APCDD1 ARHGAP28 CABLES1 CEP192 CEP76 CETN1 CHMP1B CIDEA CLUL1 COLEC12 CTAGE1 DLGAP1 EMILIN2 ENOSF1 EPB41L3 ESCO1 GATA6 GNAL GREB1L IMPA2 L3MBTL4 LAMA1 LAMA3 LDLRAD4 LPIN2 LRRC30 MC2R MC5R METTL4 MIB1 MIMS1 MPPE1 MTCL1 MYL12A MYL12B MYOM1 NAPG NDC80 NDUFV2 NPC1 POTEC PPP4R1 PRELID3A PSMG2 PTPN2 PTPRM RAB12 RAB31 RALBP1 RBBP8 RIOK3 RMC1 RNMT ROCK1 SEH1L SLC35D4 SMCHD1 SNRPD1 SPIRE1 TGIF1 THOC1 TMEM200C TTC39C TUBB6 TWSG1 TXNDC2 TYMS USP14 VAPA YES1 ZBTB14 ZNF519

Column: NIHMS393293-supplement-3.xls-LumB_amplifications-7p22_3; NIHMS393293-supplement-3.xls-LumB_deletions-7p22_3
Genes (121): ABCB5 ACTB ADAP1 AGMO AGR2 AGR3 AHR AIMP2 AMZ1 ANKMY2 AP5Z1 ARL4A BRAT1 BZW2 C1GALT1 CARD11 CCDC126 CCZ1B CDCA7L CHLSN CHST12 COL28A1 COX19 COXFA4 CRPPA CYCS CYP2W1 CYTH3 DAGLB DGKB DNAAF5 DNAH11 EIF2AK1 EIF3B ELFN1 ETV1 FAM20C FAM221A FBXL18 FERD3L FOXK1 FSCN1 GET4 GLCCI1 GNA12 GPER1 GPNMB GPR146 GRID2IP GSDME HDAC9 HYCC1 ICA1 IGF2BP3 IL6 INTS1 INTS15 IQCE ITGB8 KDELR2 KLHL7 LFNG MACC1 MAD1L1 MAFK MALSU1 MEOX2 MICALL2 MIOS MMD2 MRM2 NPVF NPY NUDT1 NUP42 NXPH1 OCM OSBPL3 PAPOLB PDGFA PHF14 PMS2 POLR1F PRKAR1B PRPS1L1 PSMG3 RAC1 RADIL RAPGEF5 RBAK RNF216 RPA3 SCIN SDK1 SLC29A4 SNX13 SNX8 SOSTDC1 SP4 SP8 SPMIP4 STK31 SUN1 THSD7A TMEM106B TMEM184A TMEM196 TNRC18 TOMM7 TRA2A TSPAN13 TTYH3 TWIST1 UNCX USP42 VWDE WIPI2 ZDHHC4 ZFAND2A ZNF12 ZNF853

Column: NIHMS393293-supplement-3.xls-LumB_amplifications-8p11_21; NIHMS393293-supplement-3.xls-LumB_deletions-8p11_21
Genes (70): ADAM18 ADAM2 ALKAL1 ANK1 AP3M2 ATP6V1H BPNT2 CEBPD CHCHD7 CHRNA6 CHRNB3 CLXN CYP7A1 DKK4 FAM110B FNTA GINS4 GOLGA7 GPAT4 HGSNAT HOOK3 IDO1 IDO2 IKBKB KAT6A LYN LYPLA1 MCM4 MOS MRPL15 NKX6-3 NPBWR1 NSMAF OPRK1 PCMTD1 PENK PLAG1 PLAT POLB POMK POTEA PPDPFL PRKDC PXDNL RB1CC1 RGS20 RNF170 RP1 RPS20 SDCBP SDR16C5 SFRP1 SLC20A2 SMIM19 SNAI2 SNTG1 SOX17 SPIDR ST18 TCEA1 TCIM TGS1 THAP1 TMEM68 TOX UBE2V2 UBXN2B VDAC3 XKR4 ZMAT4

Column: NIHMS393293-supplement-3.xls-LumB_amplifications-13q14_2; NIHMS393293-supplement-3.xls-LumB_deletions-13q14_2
Genes (302): ABCC4 ABHD13 ADPRHL1 AKAP11 ALG11 ALG5 ALOX5AP AMER2 ANKRD10 ARGLU1 ARHGEF7 ARL11 ATP11A ATP12A ATP4B ATP7B ATP8A2 B3GLCT BIVM BORA BRCA2 C1QTNF9 C1QTNF9B CAB39L CARS2 CBY2 CCDC122 CCDC169 CCDC70 CCNA1 CDADC1 CDC16 CDK8 CDX2 CHAMP1 CKAP2 CLDN10 CLN5 CLYBL CNMD COG3 COG6 COL4A1 COL4A2 COMMD6 CPAP CPB2 CRYL1 CSNK1A1L CUL4A CYSLTR2 DACH1 DAOA DCLK1 DCT DCUN1D2 DGKH DHRS12 DIAPH3 DIS3 DLEU7 DNAJC15 DNAJC3 DOCK9 DZIP1 EBPL EDNRB EEF1AKMT1 EFNB2 ELF1 ENOX1 EPSTI1 ERCC5 ERICH6B ESD EXOSC8 F10 F7 FAM124A FAM216B FARP1 FBXL3 FGF14 FGF9 FLT1 FLT3 FNDC3A FOXO1 FREM2 FRY GAS6 GGACT GJA3 GJB2 GJB6 GPALPP1 GPC5 GPC6 GPR12 GPR18 GPR180 GPR183 GRK1 GRTP1 GSX1 GTF2F2 GTF3A HMGB1 HNRNPA1L2 HS6ST3 HSPH1 HTR2A IFT88 IL17D ING1 INTS6 IPO5 IRS2 ITGBL1 ITM2B KATNAL1 KBTBD6 KBTBD7 KCNRG KCTD12 KCTD4 KL KLF12 KLF5 KLHL1 KPNA3 LACC1 LAMP1 LATS2 LCP1 LHFPL6 LIG4 LMO7 LNX2 LPAR6 LRCH1 MAB21L1 MBNL2 MCF2L MED4 MEDAG METTL21C MICU2 MIPEP MLNR MPHOSPH8 MRPL57 MRPS31 MTIF3 MTMR6 MTRF1 MTUS2 MYCBP2 MYO16 MZT1 N4BP2L1 N4BP2L2 NAA16 NALCN NALF1 NAXD NBEA NDFIP2 NEK3 NEK5 NHLRC3 NUDT15 NUFIP1 NUP58 OBI1 OLFM4 OXGR1 PABPC3 PAN3 PARP4 PCCA PCDH17 PCDH20 PCDH8 PCDH9 PCID2 PDS5B PDX1 PHF11 PIBF1 POGLUT2 POLR1D POMP POSTN POU4F1 PROSER1 PROZ PRR20B PRR20C PRR20D PSPC1 RAB20 RAP2A RASA3 RASL11A RB1 RBM26 RCBTB1 RCBTB2 RFC3 RFXAP RGCC RNASEH2B RNF113B RNF17 RNF6 RPL21 RUBCNL RXFP2 SACS SAP18 SCEL SERP2 SERPINE3 SERTM1 SETDB2 SGCG SHISA2 SIAH3 SKA3 SLAIN1 SLC10A2 SLC15A1 SLC25A15 SLC25A30 SLC46A3 SLC7A1 SLC9D1 SLITRK1 SLITRK5 SLITRK6 SMAD9 SOHLH2 SOX1 SOX21 SPACA7 SPART SPATA13 SPRY2 SPRYD7 ST13 STARD13 STK24 STOML3 SUCLA2 SUGT1 SUPT20H TBC1D4 TDRD3 TEX26 TEX29 TEX30 TFDP1 TGDS THSD1 TM9SF2 TMEM255B TMTC4 TNFRSF19 TNFSF11 TNFSF13B TPP2 TPT1 TPTE2 TRIM13 TRPC4 TSC22D1 TUBA3C TUBGCP3 UBAC2 UBL3 UCHL3 UFM1 UGGT2 UPF3A URAD USP12 USPL1 UTP14C VPS36 VWA8 WASF3 WBP4 WDFY2 XPO4 ZAR1L ZC3H13 ZDHHC20 ZIC2 ZIC5 ZMYM2 ZMYM5

Column: NIHMS393293-supplement-3.xls-LumB_amplifications-5q23_2; NIHMS393293-supplement-3.xls-Her2_deletions-5q15; NIHMS393293-supplement-3.xls-LumB_deletions-5q23_2
Genes (814): ABLIM3 ACOT12 ACSL6 ACTBL2 ADAM19 ADAMTS12 ADAMTS16 ADAMTS19 ADAMTS2 ADAMTS6 ADCY2 ADGRV1 ADRA1B ADRB2 AFAP1L1 AFF4 AGGF1 AGXT2 AHRR ALDH7A1 AMACR ANKH ANKHD1 ANKHD1-EIF4EBP3 ANKRA2 ANKRD31 ANKRD34B ANKRD55 ANXA2R ANXA6 AP3B1 AP3S1 APBB3 APC ARAP3 ARB2A ARHGAP26 ARHGEF28 ARHGEF37 ARL10 ARL15 ARRDC3 ARSB ARSI ARSK ATG10 ATG12 ATOX1 ATP10B ATP6V0E1 ATPSCKMT B4GALT7 BASP1 BDP1 BHMT BHMT2 BNIP1 BOD1 BRD8 BRD9 BRIX1 BTF3 BTNL3 BTNL8 BTNL9 C1QTNF2 C1QTNF3 C5orf15 C5orf22 C5orf24 C5orf34 C5orf46 C5orf47 C5orf52 C5orf58 C6 C7 C9 CAMK2A CAMK4 CAMLG CANX CAPSL CARD6 CARTPT CAST CATSPER3 CCDC112 CCDC125 CCDC127 CCDC152 CCDC69 CCL28 CCNB1 CCNG1 CCNH CCNI2 CCNJL CCNO CCT5 CD14 CD180 CD74 CDC20B CDC23 CDC25C CDC42SE2 CDH10 CDH12 CDH18 CDH6 CDH9 CDHR2 CDK7 CDKL3 CDO1 CDX1 CENPH CENPK CEP120 CEP72 CERT1 CETN3 CFAP90 CHD1 CHSY3 CKMT2 CLINT1 CLK4 CLPTM1L CLTB CMBL CMYA5 CNOT6 CNOT8 COL23A1 COMMD10 COX7C CPEB4 CPLANE1 CPLX2 CREBRF CRHBP CSF1R CSF2 CSNK1A1 CSNK1G3 CTNNA1 CTNND2 CTXN3 CWC27 CXCL14 CXXC5 CYFIP2 CYSTM1 DAB2 DAP DBN1 DCANP1 DCP2 DCTN4 DDX4 DDX41 DDX46 DELE1 DEPDC1B DHFR DHX29 DIAPH1 DIMT1 DMGDH DMXL1 DNAH5 DNAJC18 DNAJC21 DND1 DOCK2 DOK3 DPYSL3 DRD1 DROSHA DTWD2 DUSP1 EBF1 ECSCR EDIL3 EFNA5 EGFLAM EGR1 EIF4E1B EIF4EBP3 ELL2 ELOVL7 EMB ENC1 EPB41L4A ERAP1 ERAP2 ERBIN ERCC8 ERGIC1 ESM1 ETF1 EXOC3 F12 F2R F2RL1 F2RL2 FABP6 FAF2 FAM114A2 FAM13B FAM151B FAM153A FAM169A FAM170A FAM174A FAM193B FAM53C FAM81B FASTKD3 FAT2 FAXDC2 FBLL1 FBN2 FBXL17 FBXL7 FBXO38 FBXO4 FBXW11 FCHO2 FCHSD1 FEM1C FER FGF1 FGF10 FGF18 FGFR4 FLT4 FNDC9 FNIP1 FOXD1 FOXI1 FST FSTL4 FTMT FYB1 G3BP1 GABRA1 GABRA6 GABRB2 GABRG2 GABRP GALNT10 GAPT GARIN3 GCNT4 GDF9 GDNF GEMIN5 GFM2 GFPT2 GFRA3 GHR GIN1 GLRA1 GLRX GM2A GMCL2 GNPDA1 GOLPH3 GPBP1 GPR150 GPR151 GPRIN1 GPX3 GPX8 GRAMD2B GRIA1 GRK6 GRM6 GRPEL2 GRXCR2 GTF2H2 GTF2H2C GZMA GZMK HAND1 HAPLN1 HARS1 HARS2 HAVCR1 HAVCR2 HBEGF HCN1 HDAC3 HEXB HIGD2A HINT1 HK3 HMGCR HMGCS1 HMGXB3 HMHB1 HMMR HNRNPA0 HNRNPAB HNRNPH1 HOMER1 HRH2 HSD17B4 HSPA4 HSPA9 HSPB3 HTR1A HTR4 ICE1 IGIP IK IL12B IL13 IL17B IL3 IL31RA IL4 IL5 IL6ST IL7R IL9 INSYN2B IPO11 IQGAP2 IRF1 IRGM IRX1 IRX2 IRX4 ISL1 ISOC1 ITGA1 ITGA2 ITK JADE2 JAKMIP2 JMY KCNIP1 KCNMB1 KCNN2 KCTD16 KDM3B KGD4 KIAA0825 KIAA1191 KIF20A KIF2A KIF3A KIF4B KLHL3 LARP1 LARS1 LCP2 LEAP2 LECT2 LHFPL2 LIFR LIX1 LMAN2 LMBRD2 LMNB1 LNPEP LOX LPCAT1 LRRC14B LRRC70 LRRTM2 LSM11 LTC4S LVRN LYRM7 LYSMD3 MACIR MACROH2A1 MAML1 MAN2A1 MAP1B MAP3K1 MAPK9 MARVELD2 MAST4 MAT2B MATR3 MBLAC2 MCC MCCC2 MCTP1 MED10 MED7 MEF2C MEGF10 MFAP3 MGAT1 MGAT4B MIER3 MOCS2 MRNIP MROH2B MRPL22 MRPL36 MRPS27 MRPS30 MSH3 MSX2 MTMR12 MTREX MTRR MTX3 MXD3 MYO10 MYOT MYOZ3 N4BP3 NADK2 NAIP NDFIP1 NDST1 NDUFA2 NDUFAF2 NDUFS4 NDUFS6 NEURL1B NEUROG1 NHP2 NIPAL4 NIPBL NKD2 NKX2-5 NLN NME5 NMUR2 NNT NOP16 NPM1 NPR3 NR2F1 NR3C1 NREP NRG2 NSA2 NSD1 NSG2 NSUN2 NUDCD2 NUDT12 NUP155 OCLN OR2V2 OR2Y1 OSMR OTP OTULIN OTULINL OXCT1 P4HA2 PAIP1 PAIP2 PAM PANK3 PARP8 PCBD2 PCDH1 PCDH12 PCDHA1 PCDHA10 PCDHA11 PCDHA12 PCDHA13 PCDHA2 PCDHA3 PCDHA4 PCDHA5 PCDHA6 PCDHA7 PCDHA8 PCDHA9 PCDHAC1 PCDHAC2 PCDHB1 PCDHB10 PCDHB11 PCDHB12 PCDHB13 PCDHB14 PCDHB15 PCDHB16 PCDHB2 PCDHB3 PCDHB4 PCDHB5 PCDHB6 PCDHB7 PCDHB8 PCDHB9 PCDHGA1 PCDHGA10 PCDHGA11 PCDHGA12 PCDHGA2 PCDHGA3 PCDHGA4 PCDHGA5 PCDHGA6 PCDHGA7 PCDHGA8 PCDHGA9 PCDHGB1 PCDHGB2 PCDHGB3 PCDHGB4 PCDHGB5 PCDHGB6 PCDHGB7 PCDHGC3 PCDHGC4 PCDHGC5 PCSK1 PCYOX1L PDCD6 PDE4D PDE6A PDE8B PDGFRB PDLIM4 PDLIM7 PDZD2 PELO PFDN1 PFN3 PGGT1B PHAX PHYKPL PIK3R1 PITX1 PJA2 PKD2L2 PLAC8L1 PLCXD3 PLEKHG4B PLK2 PLPP1 POC5 POLK POLR3G POU4F3 POU5F2 PPARGC1B PPIC PPIP5K2 PPP1R2B PPP2CA PPP2R2B PPWD1 PRDM6 PRDM9 PRELID1 PRELID2 PRKAA1 PRLR PROP1 PRR16 PRR7 PRRC1 PSD2 PTCD2 PTGER4 PTTG1 PURA PWWP2A RAB24 RAB3C RACK1 RAD1 RAD17 RAD50 RAI14 RANBP17 RANBP3L RAPGEF6 RARS1 RASA1 RASGEF1C RASGRF2 RBM22 RBM27 REEP2 REEP5 RELL2 RETREG1 RFESD RGMB RGS14 RGS7BP RHOBTB3 RICTOR RIMOC1 RIOK2 RMND5B RNF130 RNF14 RNF145 RNF180 RNF44 ROPN1L RPL26L1 RPL37 RPS14 RPS23 RUFY1 RXFP3 S100Z SAP30L SAR1B SCAMP1 SCGB3A1 SCGB3A2 SDHA SEC24A SELENOP SEMA5A SEMA6A SERINC5 SETD9 SFXN1 SGCD SGTB SH3PXD2B SH3RF2 SH3TC2 SHROOM1 SIL1 SIMC1 SKIC3 SKP1 SKP2 SLC12A2 SLC12A7 SLC1A3 SLC22A4 SLC22A5 SLC23A1 SLC25A2 SLC25A46 SLC26A2 SLC27A6 SLC30A5 SLC34A1 SLC35A4 SLC36A1 SLC36A2 SLC36A3 SLC38A9 SLC45A2 SLC4A9 SLC6A18 SLC6A19 SLC6A3 SLC6A7 SLC9A3 SLCO4C1 SLCO6A1 SLF1 SLIT3 SLU7 SMAD5 SMIM15 SMIM3 SMN1 SNCAIP SNCB SNX18 SNX2 SNX24 SOWAHA SOX30 SPARC SPATA24 SPATA9 SPDL1 SPEF2 SPINK1 SPINK13 SPINK14 SPINK5 SPINK6 SPINK7 SPINK9 SPMIP10 SPOCK1 SPRY4 SPZ1 SQSTM1 SRA1 SRD5A1 SREK1 SREK1IP1 SRFBP1 SRP19 SSBP2 ST8SIA4 STARD4 STC2 STING1 STK10 STK32A SUB1 SV2C SYNPO TAF7 TAF9 TARS1 TAS2R1 TBC1D9B TBCA TCERG1 TCF7 TCOF1 TENM2 TENT2 TENT4A TERT TGFBI THBS4 THG1L THOC3 TICAM2 TIFAB TIGD6 TIMD4 TLX3 TMCO6 TMED7 TMED7-TICAM2 TMED9 TMEM161B TMEM167A TMEM171 TMEM174 TMEM232 TMEM267 TNFAIP8 TNIP1 TNPO1 TPPP TRAPPC13 TRIM23 TRIM36 TRIM41 TRIM52 TRIM7 TRIO TRIP13 TRPC7 TSLP TSPAN17 TSSK1B TTC1 TTC23L TTC33 TXNDC15 UBE2B UBE2D2 UBE2QL1 UBLCP1 UBTD2 UGT3A1 UGT3A2 UIMC1 UNC5A UQCRQ UTP15 VCAN VDAC1 WDR36 WDR41 WDR55 WDR70 WNT8A WWC1 XRCC4 XTBD1 YIPF5 YTHDC2 ZBED3 ZBED8 ZBTB35 ZCCHC10 ZCCHC9 ZDHHC11 ZFP2 ZFP62 ZFR ZFYVE16 ZMAT2 ZNF300 ZNF346 ZNF354A ZNF354B ZNF354C ZNF366 ZNF454 ZNF474 ZNF608 ZNF622 ZNF879 ZSWIM6
